Paper: PMC9082279
Gene lists read by software from the paper's tables and supplementary files (Rummagene). Names were converted to human gene symbols, whatever the organism studied; row order is not kept.

Column: v1.xml-Table_4-Gene_defect
Genes (8): TTC7A LRBA FOXP3 NLRC4 MEFV CTLA4 MVK XIAP
